Gene lists read by software from the paper's tables and supplementary files (Rummagene). Names were converted to human gene symbols, whatever the organism studied; row order is not kept.

Genes (6): CD69, CD8A, ITGA1, ITGAE, CD4, CDH1
Column: v1.xml-Table_5-n_80; v1.xml-Table_6-Immune_markers

Paper: PMC13632041
